Gene lists read by software from the paper's tables and supplementary files (Rummagene). Names were converted to human gene symbols, whatever the organism studied; row order is not kept.

Genes (5): MPZL1 PCNX1 LUZP2 CDON ATXN7L1
Column: v1.xml-Table_4-Gene

Paper: PMC3419486
